Gene lists read by software from the paper's tables and supplementary files (Rummagene). Names were converted to human gene symbols, whatever the organism studied; row order is not kept.

Genes (6): ALG1, DNMT1, GAPDH, HAT1, HDAC1, MBD4
Column: oncotarget-08-11127.nxml--Gene
Caption: and total RNA (200ng). PCR reactions were performed with reverse transcription at 50°C for **1**  A list of genes and their primer sequences used for real-time quantitative PCRGAPDHDNMT1DNMT3aMBD4HDAC1HAT1HMT1

Paper: PMC5355252
